Paper: PMC12545944
Source: Rummagene, which extracts columns of genes from supplementary tables. Genes are given as human symbols even where the study used another organism, and not in the table's order.

Column: mmc1.pdf-2-Symbol
Genes (43): ADGRL1 ATRN C1RL C8G CACNA2D1 CADM4 CD160 CD84 CILP2 CNTFR CSPG4 CUBN DDR1 DPEP1 EGF ENG EPHB2 EPHB3 FABP3 GAA HMCN1 HS6ST2 IGF2R IL6ST L1CAM LCAT LILRA5 MAN2A1 MCAM MMRN2 NECTIN1 NEO1 PDCD1LG2 PLXDC2 PODXL PROCR PROM1 PTPRJ RTN4RL2 SIGLEC1 SIRPB1 SLC3A2 SOD1

Column: mmc1.pdf-3-PLD3
Genes (5): CD276 FAM151A HEG1 NECTIN2 ROBO4

Column: mmc1.pdf-4-Gene
Genes (12): ADGRL1 CILP2 EPHB2 FAM151A LCN1 NECTIN1 PDCD1LG2 PLS3 PLXDC2 PROM1 PTPRJ SCGB1A1
